Source: Rummagene, which extracts columns of genes from supplementary tables. Genes are given as human symbols even where the study used another organism, and not in the table's order.

Genes (15): HDAC1, HSP90AA1, SMAD2, ALB, SRC, EGFR, CFTR, MTOR, IQGAP1, AR, NOTCH1, CDH1, PLCG1, PTK2, ERBB2
Column: Table_7.XLSX-Sheet1-Supplementary_Table_7_Sheet_1_15_predicted_disease-related_genes_in_KIRC
Caption: such as Pathways in cancer, Adherens junction, ErbB signaling pathway, and Proteoglycans in cancer (**Supplementary Table 7**)  Click here for additional data file

Genes (5): SMARCA4, RANBP2, POLQ, TP53, EP300
Column: fgene-12-672117.nxml--Cancer-related_gene_from_the_CGC_database
Caption: and nine of them are also identified in the module biomarkers (Figure 3 and **Table 1**)  Common genes between predicted disease-related genes and known cancer genesEP300TP53POLQSMARCA4RANBP2

Genes (15): BPTF, TP53, CENPE, DHX9, TRIP12, POLQ, SMARCA4, SF3B1, NIPBL, PIK3CA, CTNNB1, EP300, RANBP2, ATM, DYNC1H1
Column: Table_3.XLSX-Sheet1-Supplementary_Table_3_15_identified_disease-related_genes
Caption: from the overlapped genes were identified as the final disease-related genes or module biomarkers (**Supplementary Table 3**)  Click here for additional data file

Genes (244): SPI1, RAP1B, TXNRD1, BMS1, SETD1B, DLG4, CDK1, RUNX3, SLIT2, AXIN1, RANBP2, ITPKB, PXN, H2AX, RUVBL1, LAMB1, RAB1A, ILF3, SRC, SIN3A, NAT10, XRN1, IRS1, ARF6, U2AF2, BTRC, RAC1, IGF1R, HSPG2, KIF11, PTBP1, SSRP1, DDX55, ALDH18A1, ADCY3, C2CD3, PRKACA, TJP1, PIP4K2A, EPRS1, CKAP2L, BBS10, PRKG1, SMAD3, ESR1, UBE2E1, TRAF6, MAPRE1, RAB35, CTNNA1, ABL1, TPX2, SIRT1, RALA, TP53BP1, MSH2, CHD4, XPO1, TCF3, EGFR, RUNX2, NOTCH1, ANAPC1, LRPPRC, PHF21A, DCTN1, PIK3CD, ADGRL2, GRN, CTBP1, CUL3, DNMT1, HNRNPU, RAB7A, DCAF1, MCM3, EXOC2, ATR, ATM, MMP14, FGFR1, KDM5C, EHMT1, PPP3CA, NRAS, DHX37, SRRM1, BRAF, SMARCA4, ARID1A, DYNC1I2, PIP5K1C, MMP2, TFRC, VPS52, MCM6, MYC, HNRNPR, RHOA, PCF11, SIN3B, SMAD2, ACTB, RRM1, PUM2, CREB1, RAN, CLASP1, TP53, YWHAQ, MAPK1, GNG2, FYN, CCNT1, TUBB, DYRK1A, ADAM10, MED1, FIP1L1, SNRNP200, STAT3, RBPJ, FBXO11, PKM, HEATR1, HNRNPH1, TOP2A, PLXNA1, NCK2, CBFB, FLNA, THBS2, CREBBP, NCOR2, MAP3K7, CHD8, SNRPB, CACNA1C, UHRF1, CTNNB1, GMPS, RACGAP1, SFPQ, ADGRL3, AKT1, BUB1, PPP1R12A, USP7, CDC6, KHDRBS1, GATA4, NFKB1, NIPBL, HNRNPL, BUB1B, HYOU1, SRRT, PTPRC, CNOT1, KIFC1, KCTD7, AP1B1, NUP160, TRIP12, SMC3, GRB2, TTK, BPTF, MAPK3, DYNC1H1, SRSF3, RFC4, IKZF1, SMNDC1, PLEC, POLR2B, PRKCA, KMT2A, RAB11A, EHMT2, DDX23, MEX3C, CD86, AGFG1, MTA2, CDH5, SUZ12, TOP1, EXO1, VCL, PIK3CA, SF3B1, GINS1, SP1, POLR2A, ZWINT, ACTR2, EP300, VPS26A, NUCLEOLIN, NSD2, CAT, RAB6A, GABBR1, HCFC1, MDC1, CBX1, CENPE, DHX15, CPSF6, ANXA2, RBM28, EIF3A, THRAP3, UBA52, ROCK1, SMURF2, NTRK2, RNF4, EZR, DNMT3A, TRRAP, DHX9, EWSR1, LCP2, PPP2R1A, CDH1, YAP1, UBE2I, DNAJC13, AGO2, UBE2N, CAV1, RNF111, UBTF, EZH2, CDC7, MELK, EP400, POLQ, JAK1, KIF3A, YWHAZ, FBXL19
Column: Table_2.XLSX-Sheet2-Supplementary_Table_2_Sheet2_244_genes_of_the_second_candidate_gene_set
Caption: are enriched into pathways of adherens junction, proteoglycans in cancer, and pathways in cancer (**Supplementary Table 2**)  Click here for additional data file

Genes (269): KIF5B, NUP107, WDR12, RACGAP1, CHD4, BTRC, DNM2, KHDRBS1, SUZ12, SIN3A, ILF3, MCM6, RAB5A, CEP290, RNPS1, HNRNPL, CCT6A, AKT1, KMT2D, CTNNA1, POLR1B, TTK, NRAS, DDB1, FBXO11, MAPRE1, SGO1, EWSR1, TOPBP1, CENPA, CCT2, CHD8, ADGRL2, TRIP12, SMC4, NUP37, NCOR2, UBXN7, MAP3K7, SF3B1, ACTB, BPTF, RNF4, C2CD3, GSK3B, PKM, NOP56, RAB11A, RAD51, BUB1, SETD2, XRN2, YAP1, UBA3, CCNT1, SSRP1, BRIX1, UBE2N, RUVBL1, NCBP1, SNRPG, TRRAP, WDHD1, CKAP5, PFDN5, DLG4, KMT2A, GRB2, RPS8, CDK1, ABL1, TRA2B, NUCLEOLIN, IQGAP1, ARF3, RPL37A, CENPE, BUB1B, RAB7A, HRAS, POLR2H, RBM28, MSH2, MTREX, KDM5C, CBX1, EGFR, NCK2, RPA1, TRAF6, RPS9, HNRNPR, RHOA, CSNK2A1, VHL, HUWE1, XRN1, CTCF, ADGRL1, VCL, NCBP2, NSD2, DNMT1, POLR1A, SMAD3, CDC5L, CDH1, CCNB1, CPSF6, U2AF2, SNRNP200, ADAM10, WDR75, CKAP2L, PRKACB, RNF41, RAD54L, CDCA8, NDE1, MAPK1, RBBP4, BMS1, DYNC1H1, INCENP, VPS26A, UBA2, POLR2G, DDX18, TJP1, PES1, BBS10, KIF11, SMC3, MRE11, PLK1, MAPK3, ATM, BECN1, RAN, CDC6, CLTC, CAT, H2AX, ADGRL3, EPRS1, KIF18A, DYNC1I2, RANBP2, CASP8, RBMX, PRPF19, POLA1, POLQ, ACTR3, UBE2I, ECT2, CHEK1, NDC80, SRRT, PPP1R12A, SRSF1, TYMS, HNRNPK, CASP3, KIFC1, NIPBL, DHX9, ABCE1, SMAD2, UBA52, CAV1, CTNND1, CDC27, EZH2, SFPQ, MAD2L1, DCAF1, HNRNPU, MAPK8, ZWINT, DDX55, MCM2, SP1, MDC1, USP7, KAT5, FLNA, CCNB2, ACTL6A, BARD1, UBE2D1, HDAC2, PWP1, FBXL19, TRMT6, DCTN1, TRIM28, GTPBP4, KIF15, TOP2A, CUL3, LCP2, RAD51AP1, RRP9, POLR2B, HEATR1, DDX6, F2, ATRX, NOTCH1, RBM14, DHX15, DKC1, KPNB1, CTNNB1, SUPT16H, ALDH18A1, ANAPC1, DNM1L, SRC, RFC4, SNRPB, TP53BP1, GNB4, ACTR2, CBL, YWHAQ, CDC45, PPP1CC, EXO1, AR, COPB1, EFTUD2, PA2G4, SIRT1, RHOT1, MELK, NAT10, NUSAP1, TSR1, NCAPG, SMURF2, YWHAB, POLR2A, TOP1, GNG2, CREB1, PPP1CB, CDK2, SMARCA4, CREBBP, TP53, GART, HNRNPA2B1, HNRNPM, HCFC1, NFKB1, TPX2, GMPS, ARF6, EP300, PIK3CA, TPR, APP, ITGB1, ERCC3, PPP2R1A, BRCA1, XPO1
Column: Table_1.XLSX-Sheet2-Supplementary_Table_1_Sheet2_269_genes_of_the_first_candidate_gene_set
Caption: and they are enriched into the cell cycle, adherens junction, and viral carcinogenesis pathways (**Supplementary Table 1**)  Click here for additional data file

Paper: PMC8320536
